Source: Rummagene, which extracts columns of genes from supplementary tables. Genes are given as human symbols even where the study used another organism, and not in the table's order.

Genes (419): ABL2, ACSL4, ACTB, ACTG1, ADAM9, ADAMTS17, ADGRB3, ADGRV1, AFF3, AFF4, AGO2, ANK3, ANKH, ANKS1B, ANTXR1, APOC1, AQP4, ARF1, ARF4, ARHGAP12, ARHGAP25, ARHGDIA, ARID5A, ARID5B, ARL17B, ARPC2, ARPP21, ATP13A3, ATP1A2, ATP1B1, ATP1B3, ATP2A2, ATP2B1, ATP2B4, ATP6V0A1, ATP6V0E1, ATP6V1B2, B3GNT5, B4GALT1, BCAR3, BCL2, BCL2L1, BCL6, BHLHE41, BID, BIN1, BRINP3, BTBD19, BTG2, C12orf75, C3AR1, C5AR1, CA8, CAPZB, CCDC200, CCDC92, CCL2, CCL3, CCL3L1, CCL4, CCL4L2, CCND1, CCNH, CCNL1, CD14, CD276, CD83, CD84, CD86, CDC14B, CDC42SE1, CDKN1A, CDV3, CEBPB, CH25H, CHD1, CHD4, CHSY1, CLCN5, CLEC7A, COPA, CPEB4, CPED1, CREM, CSMD1, CSMD3, CSRNP1, CTNNA3, CTSB, CTSZ, CX3CR1, CYTH3, DBI, DCLK2, DDX21, DDX3X, DDX3Y, DHRS9, DLEU7, DLGAP4, DNAJA1, DNER, DOCK4, DPP10, DPP6, DUSP1, E2F3, EEF1A1, EEF1B2, EEPD1, EGR1, EGR2, EGR3, EHD4, EIF1, EIF4A1, EIF4E, EIF4G2, EIF5, ELF1, ELL2, EML4, ESRRG, ETF1, ETS2, EYA1, FAM53C, FBXO11, FBXW11, FCGR1A, FCGR2A, FGD4, FGF12, FGF14, FHOD1, FLOT1, FOS, FOSB, FPR1, FSCN1, FTH1, FTL, GADD45B, GAL3ST4, GALNT1, GALNT13, GBP2, GK, GNA12, GNA13, GNAI3, GNAS, GPN3, GPR158, GRIA4, GRID1, GRIK2, GSPT1, H2BC18, HAVCR2, HECA, HIF1A, HIVEP1, HIVEP2, HMOX1, HOOK3, HPGDS, HRH1, HSP90AA1, HSP90AB1, HSPA5, HSPA8, HSPH1, HTRA1, IER2, IER3, IFNGR1, IFNGR2, IFRD1, IKZF1, IL13RA1, IL17RA, IL1B, IL1RAP, IL1RAPL1, IL6R, IPCEF1, IQCJ-SCHIP1, IRAK2, IRS2, ITGB5, ITPKB, IVNS1ABP, JDP2, JUND, KDM6B, KLF2, KLF6, KLF7, KLHL6, KMT5A, KSR1, LAPTM5, LCP2, LHFPL3, LITAF, LONRF1, LPCAT2, LPL, LRRC4C, LRRTM4, LYVE1, MAGT1, MAMDC2, MAP2, MAPKAPK2, MB21D2, MCF2L2, MCL1, MDGA2, MEF2C, MEF2D, MGAT5, MIDN, MIOS, MKNK1, MPP1, MRC1, MSN, MT-ATP6, MT-CO1, MT-CO2, MT-CO3, MT-ND3, MT-ND4, MTSS2, MTUS1, MYLIP, NABP1, NALF1, NCOA7, NEDD9, NFKB1, NFKBID, NFKBIZ, NLRP3, NPL, NR4A1, NR4A2, NR4A3, NRIP1, NTM, NTRK3, OFD1, OLR1, OPRM1, OTUD1, P3H2, PABPC1, PANX1, PARVB, PCDH7, PCDH9, PDE3B, PDGFB, PDK4, PDPN, PDZD2, PEAK1, PELI1, PER1, PGCKA1, PHLPP1, PIK3AP1, PLA2G4A, PLEK, PLK3, PLVAP, PMEPA1, POLR2A, PPARD, PPP1R10, PRR5, PRRX1, PTMA, PTPN1, PTPN6, PTPRJ, PTPRZ1, RAB1A, RAB20, RAB31, RAB39A, RAB7A, RAB8B, RALY, RAMP1, RANBP9, RAP1A, RAPGEF1, RASA3, RASGRP3, RASSF2, RASSF8, RCAN1, RCOR1, REL, RGL1, RGS10, RHEB, RHOB, RILPL2, RIMS2, RIN2, RIPK1, RNF168, RPL3, RPL4, RTTN, RUBCNL, RUNX1, SALL1, SAMSN1, SAT1, SCD, SCD5, SDCBP, SDK1, SERPINB9, SESN3, SETD7, SEZ6L, SGK1, SH2B3, SH3GL1, SH3RF1, SIPA1L2, SKI, SKIL, SLAIN1, SLC12A6, SLC16A3, SLC1A2, SLC25A25, SLC2A3, SLC2A5, SLC35F1, SLC38A2, SLC4A7, SLC9A9, SMOC1, SNTG1, SNX8, SNX9, SOCS6, SPARC, SPP1, SPRED1, SPRED2, SPRY2, SPTLC2, SRGN, SRSF3, ST3GAL1, ST8SIA4, STEAP1B, STK10, STK32B, STK38L, SYAP1, TAGAP, TAL1, TASL, TBC1D4, TCOF1, TEX14, TFRC, TGFB1, TGFBR1, TIPE3, TLE3, TLE4, TMEM63B, TMOD1, TMSB4X, TNF, TNFRSF10B, TNFRSF1B, TNFSF18, TNR, TPM3, TPM4, TPST2, TPT1, TRA2B, TRIB1, TSC22D2, TTYH3, TUT7, TYROBP, UBAP1, UBASH3B, UNC79, UNC80, UST, VASP, VPS26A, VPS37B, VSIG4, WDR1, WDR91, XBP1, YWHAZ, ZEB1, ZFP36, ZFP36L1, ZFPM2, ZNF331, ZSWIM6
Column: mmc3.xlsx-TAM_markers_in_primary_tumors-Unnamed_6

Genes (216): A2M, AAK1, ABCA1, ABCC5, ACER3, ADCY3, AKR1A1, ALOX15B, AMDHD2, ANKH, AP2A2, APBA1, APOC1, APOE, ARHGAP18, ARID5B, ASAH1, ASAP1, ATG16L2, ATG7, ATP1B1, ATP6V0A1, ATP6V1B2, ATP6V1C1, BASP1, BCL2, BNC2, CCL3, CCL3L1, CCL4, CCL4L2, CD63, CD83, CD84, CDR2, CDS2, CERT1, CHSY3, CMKLR1, CORO1C, CPM, CPQ, CREG1, CTSB, CTSC, CXCR4, CYFIP1, CYTH1, DBI, DENND4C, DGKH, DHRS3, DMXL2, DOP1B, DPYD, ECPAS, EEPD1, FAM20A, FAM20C, FARP1, FAU, FGR, FMN1, FMNL2, FNIP2, FRMD4B, FTL, GADD45B, GAS7, GCLC, GGA1, GK, GLDN, GNB4, GOLGA4, GPD2, GPNMB, GPR137B, GPRIN3, GRAMD1B, GRAMD4, GRN, GYPC, HEXB, HIVEP1, HM13, HPCAL1, HRH1, HS2ST1, HSD17B14, IER5L, IL6R, INF2, IQGAP2, ITGAX, ITPKB, KCNJ5, KCNMA1, KLHL6, LGALS9, LGMN, LIMS1, LIPA, LITAF, LPL, LRCH1, LRRC39, LYST, MACROH2A1, MAFB, MAML2, MAN1A1, MAP4K3, MBP, MDM2, MERTK, MFHAS1, MGAT5, MITF, MPP1, MS4A4A, MSR1, MT-ATP6, MT-ND3, MT2A, MTSS1, MYO1E, MYO5A, MYO9B, NCF2, NCOA7, NEDD9, NHSL1, NPL, NRP2, OSBPL8, P2RX4, PAQR3, PDE8A, PDGFC, PEAK1, PIK3IP1, PLA2G7, PLCL1, PLD1, PLEKHM2, PLIN2, PPARG, PPM1H, PRKCE, PSAP, PTPRG, RAB20, RABEP1, RALGAPA2, RAMP1, RASGRP3, RASL10A, RASSF3, RBM47, RGCC, RGS12, RHOQ, RNF13, RNF130, RSRC1, RTTN, SAMD4A, SAT1, SCARB2, SCIN, SH3PXD2A, SIRPA, SLC11A2, SLC18B1, SLC36A1, SLC7A8, SMAD3, SND1, SNX24, SNX29, SNX8, SNX9, SOCS6, SORBS3, SPARC, SPIRE1, SPP1, STARD13, STK10, STX7, SUSD1, TIPE3, TMEM117, TMEM144, TMEM51, TNFAIP2, TNFRSF14, TPP1, TPRG1, TTC7B, TTYH3, TUT7, TWSG1, TXNRD1, UAP1L1, UBASH3B, UGCG, WARS1, WDR91, WIPF3, XPR1, XYLT1, ZEB2, ZMIZ1, ZNF804A
Column: mmc3.xlsx-TAM_markers_in_primary_tumors-Unnamed_7

Genes (401): ABCC4, ABHD11, ABHD12, ACER3, ACSL1, ACSL3, ACYP2, ADAM28, ADCY2, AFF1, AKR1B1, AKT3, ALOX15B, ALOX5AP, ANKRD22, ANKRD44, ANKS1A, ANKUB1, AQP1, ARHGAP15, ARHGAP22, ARHGAP24, ARHGAP26, ARHGAP6, ARHGEF6, ARL5A, ARRDC2, ARRDC3, ATF6, ATP13A4, ATP5F1E, ATP5MG, ATP6V0E2, ATRNL1, ATXN1, AUH, AUTS2, AZIN1, AZIN2, B2M, BCO2, BMP2K, BNC2, BTBD1, C1orf21, CACNA1D, CACNB2, CARMIL1, CASS4, CCDC136, CCDC146, CCDC6, CCDC91, CCND3, CCNY, CD74, CD81, CDIN1, CEBPD, CELF2, CFTR, CHCHD2, CHKA, CHPT1, CKB, CLEC2D, CLU, CNDP2, CNTNAP5, CNTRL, COA1, COL9A2, COX7C, COXFA4, CPA6, CPM, CPVL, CRACD, CREG1, CRYAB, CSGALNACT1, CST3, CTNNA2, CTNND2, CTTNBP2, CTTNBP2NL, CXCR4, CYBRD1, CYRIA, CYRIB, DCAF6, DEPTOR, DICER1, DLST, DNAJC15, DOCK5, DPEP2, DPYD, DRAM2, DTNA, DUSP16, DYNLT1, EDNRB, EFHC1, ELMO1, ERBB4, FAM117B, FAM13A, FAM149A, FAM177B, FBXO32, FCHSD2, FER, FGGY, FKBP5, FLNA, FNIP2, FOXO1, FOXO3, FOXP1, FOXP2, FRMD4A, FRMD5, GAB1, GABARAPL2, GADD45G, GALNT10, GALNT2, GAPDH, GARNL3, GATAD1, GCLC, GJA1, GLIS3, GNAQ, GPC6, GPR34, GPRIN3, GRAMD2B, GREB1L, GRK3, GSAP, GSTM3, HACD3, HDAC4, HEATR5B, HERPUD1, HES4, HGSNAT, HINT1, HIPK2, HLA-DQA1, HLA-DQB1, HLA-DRA, HLA-DRB1, HMGN3, HSPBAP1, ID3, ID4, IGSF21, IKZF2, IL18, IMMP2L, INSR, INTS10, IQSEC2, IRAK3, ITGB8, ITM2B, ITPR1, JAM2, JUN, KCND2, KCNIP1, KCNMB1, KCNN3, KCNQ5, KHDRBS3, KIAA0513, KLF7, KLHL24, KLHL5, KLHL6, L3MBTL4, LDHB, LDLRAD4, LIPC, LMBRD1, LPAR1, LRP4, LRRK2, MAFB, MAN1A1, MAN2A1, MAP1B, MAP3K13, MAP3K8, MED13L, METRN, MIS18BP1, MITF, MKLN1, MLX, MOB3B, MPRIP, MPZL1, MR1, MRPL3, MT-CO3, MT-CYB, MT1X, MT2A, MYO1E, N4BP2L2, NAALADL2, NAV2, NBEA, NCOA1, NDUFB9, NEDD4, NES, NFIA, NHLRC3, NHSL1, NLRP1, NLRP3, NMB, NOS1AP, NR3C2, NT5DC3, NTRK2, NUAK1, NUDT16, OGFRL1, OLFML2B, OOEP, ORMDL1, OSBPL3, OSBPL9, OTULINL, OXR1, PAPOLG, PAQR3, PARD3, PARP4, PBX3, PCED1B, PCNX2, PCSK1N, PDE3B, PDE4DIP, PDGFC, PDZRN3, PEBP1, PELI1, PELI2, PGM5, PHC2, PIAS1, PICALM, PIP5K1B, PLAG1, PLCB1, PLCL1, PMP2, PMS1, PON2, PPARA, PPFIBP2, PPM1B, PPP2R2B, PRAM1, PRDX1, PRKAG2, PRKCE, PRKCH, PRKD3, PRKN, PRMT2, PRRG4, PRUNE2, PSMA1, PSME4, PSRC1, PSTPIP2, PTEN, PTPN14, PXN, R3HCC1L, RAB31, RCSD1, RDX, RGS1, RHOH, RIC1, RIN3, RNASEH2B, RNF115, RNF125, RNF13, RNF145, RNMT, ROBO2, ROCK1, RPL11, RPL18, RPL41, RPS27A, RPS6KA2, RPS6KA3, RUNX2, S100A6, S100Z, SARAF, SEC14L1, SEMA5A, SERPINE1, SERTAD2, SESN1, SGCZ, SGK1, SIGLEC10, SLA, SLC15A4, SLC1A3, SLC22A23, SLC25A29, SLC35E3, SLC35G2, SLC37A2, SLC9A7, SMIM14, SNCA, SORT1, SP4, SPARCL1, SPOCK1, SRGAP1, SRGAP2B, SRP14, SSH2, ST6GALNAC3, STIM2, STK24, STX6, SUPT3H, SUSD6, SWAP70, SYTL3, TANC2, TATDN3, TBC1D1, TBC1D15, TBC1D2B, TBXAS1, TENM4, TEX2, TG, TGFBR2, TIPARP, TLR2, TM6SF1, TM9SF3, TMCC1, TMCC3, TMED10, TMEM108, TMEM156, TMEM163, TMSB10, TNC, TNIK, TNPO1, TOP1, TPD52, TPK1, TPM1, TSC22D3, TTYH1, TUBA1A, UBL3, UGCG, USP24, USP3, USP53, UVRAG, VAPA, VIM, VSIR, WDR48, WNT2B, WNT5A, XPR1, YAF2, ZBTB16, ZBTB20, ZMYND8, ZNF302, ZNF846, ZNF862, ZNG1E
Column: mmc3.xlsx-TAM_markers_in_primary_tumors-Unnamed_8

Genes (80): ABCG1, ACAP3, ADAMTS17, AGO1, ALAS1, ANKRD13D, ARID3A, ASTN1, ATP2B1, ATP6V0A1, BID, BMF, C3, CDK9, CLASRP, CLCN7, CYFIP1, CYTH4, DNAJB1, DSCAM, EHBP1L1, EVL, FEZ2, FMNL1, GAS6, GDPD3, GRID2, HNRNPH1, HNRNPL, HS3ST4, HSP90AA1, HSPA1A, HSPA1B, HTRA1, ICAM1, INO80D, INPPL1, ITGAX, ITGB5, KIFC3, LENG8, LINGO1, MIB1, MICAL1, MLXIPL, MSR1, MYO1F, MYO9B, NAV3, NFAM1, NPIPA1, NPL, OLR1, OR3A2, PCED1A, PDE1B, PDGFA, PLA2G15, POU2F2, PTPN6, RAPGEF1, RASGEF1B, RASL10A, RCN3, RGS16, RLIM, RUNDC3A, SLC15A3, SLC26A3, SMIM35, SORCS2, STK11, STRN4, SYNDIG1, TGFBR1, TMC6, TNK2, TP53I11, TPRG1, WDR6
Column: mmc3.xlsx-TAM_markers_in_primary_tumors-Unnamed_9

Genes (1697): A2ML1, AASDH, AASS, ABCA1, ABCC8, ABCC9, ABHD17C, ABI1, ABI3BP, ABLIM1, ABLIM3, ABR, ACADVL, ACBD4, ACKR3, ACO2, ACOT11, ACP6, ACSBG1, ACSL3, ACSS1, ACSS3, ACTN2, ACYP2, ADAM32, ADAMTS12, ADAMTS13, ADAMTS5, ADAMTS9, ADAMTSL1, ADAMTSL3, ADCY2, ADCY8, ADCYAP1R1, ADD1, ADD3, ADGRA3, ADGRB1, ADGRB3, ADGRV1, ADHFE1, ADI1, ADIPOR2, ADRA1A, AFF1, AFF2, AGFG2, AGK, AGMO, AGRN, AGT, AHCTF1, AHCYL1, AHCYL2, AHDC1, AHNAK, AK3, AK8, AKAP11, AKAP6, ALDH1A1, ALDH1A2, ALDH1L1, ALDH2, ALDH6A1, ALDH7A1, ALK, AMER2, AMH, AMOT, AMOTL1, AMZ2, ANGPTL1, ANK2, ANKDD1A, ANKFN1, ANKFY1, ANKRD24, ANKRD30BL, ANKRD46, ANKRD6, ANKZF1, ANO5, ANO6, ANO8, ANOS1, ANTKMT, ANTXR1, ANXA6, AP1S2, AP4M1, AP4S1, APBA2, APBB3, APC, APC2, APCDD1, APH1B, APOE, AQP4, AR, ARAP2, ARFGAP1, ARHGAP10, ARHGAP26, ARHGAP31, ARHGAP32, ARHGAP39, ARHGAP42, ARHGAP44, ARHGAP5, ARHGAP6, ARHGEF10L, ARHGEF12, ARHGEF17, ARHGEF26, ARHGEF4, ARHGEF6, ARHGEF7, ARID5B, ARL10, ARL17B, ARL3, ARMC2, ARMCX4, ARMH1, ARNT2, ARRB1, ARSG, ARVCF, ASAP1, ASAP2, ASAP3, ASB18, ASPH, ASTN2, ATG2A, ATN1, ATOH8, ATP10D, ATP13A4, ATP13A5, ATP1A2, ATP1B2, ATP2B2, ATP2B4, ATP9A, AVIL, AVL9, B3GALT5, B3GAT2, B3GLCT, B4GALNT4, B4GALT5, B9D1, BAALC, BAIAP2, BAIAP3, BBOF1, BBOX1, BBS2, BBS4, BCAR3, BCAT2, BCKDHB, BCL2, BCL2L11, BCL2L13, BCO1, BCR, BEAN1, BEND6, BEST1, BID, BLZF1, BMP2K, BMP7, BMPR1A, BMPR1B, BRINP1, BRINP3, C11orf65, C14orf132, C19orf18, C19orf44, C1GALT1, C1orf198, C1orf21, C2CD2, C2orf72, C2orf76, C3orf70, C5, C8orf34, C9orf153, CA5B, CAB39L, CABCOCO1, CABLES1, CACHD1, CACNA2D3, CACNB2, CADM1, CADPS, CADPS2, CALCOCO2, CALN1, CAMK1D, CAMK2G, CAMTA1, CAPN1, CAPN2, CAPRIN2, CAPS, CARMIL1, CASKIN1, CASTOR1, CBY1, CC2D2A, CC2D2B, CCDC102B, CCDC136, CCDC160, CCDC178, CCDC191, CCDC200, CCDC24, CCDC30, CCDC6, CCDC7, CCDC80, CCDC85A, CCDC92, CCNL2, CCPG1, CCS, CCT6B, CD38, CD44, CD47, CD9, CD99, CDC14A, CDC25B, CDC42EP4, CDH10, CDH11, CDH20, CDH4, CDHR3, CDIP1, CDK14, CDK5RAP3, CDK9, CDKL3, CDKN2A, CDS2, CDYL2, CEMIP, CENATAC, CEP112, CEP128, CEP164, CEP43, CEP70, CEP78, CEP85L, CEP89, CERS6, CFAP210, CFAP221, CFAP251, CFAP36, CFAP43, CFAP44, CFAP54, CFAP69, CFAP70, CFAP91, CHDH, CHL1, CHPT1, CHRD, CHRNA7, CHST1, CHST15, CHST9, CHURC1-FNTB, CIBAR1, CIRBP, CIT, CLASP1, CLDN12, CLEC16A, CLIP1, CLTCL1, CLU, CMC2, CMTM4, CNKSR2, CNKSR3, CNN3, CNOT12, CNPY1, CNTN1, CNTNAP3B, COG1, COG7, COL16A1, COL23A1, COL27A1, COL28A1, COL4A5, COL5A3, COLGALT2, COMMD1, COQ4, COQ8B, CPE, CPEB4, CPNE5, CPSF7, CPT1A, CRACD, CRADD, CRELD2, CRIP2, CRISPLD1, CRLF1, CRPPA, CRTAP, CRTC3, CRY2, CRYAB, CRYL1, CSDC2, CSF1, CSGALNACT1, CSMD1, CSPP1, CSRP2, CST3, CSTPP1, CTDSPL, CTNNBIP1, CTNND2, CTSH, CTSO, CTTN, CTXND1, CYB561A3, CYP2J2, CYP46A1, CYP4F12, CYP4V2, CYSTM1, DAAM1, DAAM2, DAB2IP, DAGLA, DAPK1, DARS1, DBT, DCAKD, DCDC1, DCHS2, DCLK1, DCLK2, DCUN1D4, DCXR, DDAH1, DDHD1, DDR1, DDX17, DDX25, DDX59, DDX60, DEF8, DENND11, DENND2A, DENND2B, DERA, DGKB, DGKD, DGKI, DGLUCY, DHRS3, DIO2, DIPK1A, DIPK2A, DISP3, DIXDC1, DKK3, DLG4, DLG5, DLGAP2, DMGDH, DMPK, DNAAF11, DNAAF4, DNAAF9, DNAH12, DNAH7, DNAH9, DNAI4, DNAI7, DNAJC1, DNAL1, DNHD1, DNMBP, DOCK7, DOK5, DPF3, DPH6, DPP10, DPP8, DPY19L3, DPYSL3, DRC11, DRC3, DRC4, DRC9, DSTYK, DTNA, DTX1, DTX4, DUS2, DUSP18, DUT, DYNC1H1, DYNC1LI2, DYNC2H1, DYNC2LI1, DYNLL1, DZANK1, DZIP3, EAF2, EBF1, EDNRA, EDNRB, EED, EEF1AKMT1, EEF2K, EEPD1, EFCAB11, EFCAB6, EFEMP1, EFHC1, EFHD1, EFR3A, EFR3B, EGLN3, EIF2S3, EIF3E, ELMO2, ELMOD1, ELOVL2, ELP1, ELP4, EMC2, EMID1, EML3, EML6, EMP1, ENKUR, ENO2, ENOX1, ENSA, ENTPD6, ENTREP1, EPHA4, EPHX1, EPM2A, EPS15, EPS15L1, ERAP2, ERBB4, ERI2, ERLEC1, ESD, ESRRG, ETFDH, ETNPPL, EVA1A, EXPH5, EXT1, EYA1, EYA2, EZR, F5, F8, FADS1, FADS2, FADS3, FAM107A, FAM111A, FAM133A, FAM135B, FAM156A, FAM161A, FAM167A, FAM169A, FAM171A1, FAM171B, FAM227A, FAM227B, FAM234B, FAM76A, FAP, FARP1, FAT1, FAT3, FAT4, FAXDC2, FBF1, FBN1, FBN2, FBXL13, FBXL7, FBXO15, FBXO31, FBXO32, FBXO42, FBXO44, FERMT2, FEZ1, FGF1, FGF17, FGF2, FGFR1, FGFR3, FGGY, FHDC1, FHIP1B, FHL1, FIGN, FKBP10, FLACC1, FLNA, FLRT2, FLYWCH1, FMN2, FN1, FNBP1, FNBP1L, FOXO1, FREM1, FREM3, FRMD5, FRMD6, FRMPD3, FRS2, FRY, FSD1L, FSTL1, FSTL5, FTCDNL1, FUT9, FYB2, FZD3, GABBR1, GABBR2, GABPB2, GABRB1, GALNS, GALNT15, GALNT18, GAN, GAREM1, GARNL3, GAS2L1, GAS7, GATAD1, GATD1, GATM, GCDH, GCLC, GEM, GEMIN8, GFAP, GFPT2, GGCX, GHR, GINS3, GIPC1, GJA1, GKAP1, GLI2, GLI3, GLIPR2, GLIS1, GLIS3, GLUD1, GLUL, GMNN, GNA14, GNAO1, GNPTG, GOLGA8B, GOLGB1, GOLIM4, GOLM1, GORAB, GORASP1, GPAM, GPC1, GPC4, GPI, GPM6A, GPM6B, GPR107, GPR135, GPR137B, GPR161, GPR75-ASB3, GPRC5B, GPS1, GPT2, GRAMD1B, GRAMD1C, GRAMD2B, GREB1, GREB1L, GRIA1, GRIK4, GRIN2A, GRIN2C, GRINA, GRK3, GRM8, GSDME, GSTM3, GTF2IRD1, GYG1, GYG2, HABP4, HACD3, HDAC1, HDAC6, HEATR5A, HEG1, HEPACAM, HEPH, HEPN1, HERC6, HES1, HES4, HEY1, HEY2, HHAT, HIBADH, HIF1A, HIF3A, HKDC1, HMGB1, HMGN5, HMOX2, HNF4G, HNMT, HOMER2, HPSE2, HRH1, HS6ST1, HS6ST3, HSD17B14, HSDL2, HSPB8, HTATSF1, HVCN1, HYDIN, ID3, ID4, IDH2, IFFO2, IFI44, IFI44L, IFT122, IFT140, IFT172, IFT20, IFT27, IFT38, IFT43, IFT54, IFT57, IFT74, IFT88, IGDCC3, IGFBP7, IGFN1, IGSF11, IGSF3, IL17D, IL17RB, IL33, IL3RA, ILK, IMPA1, INPP1, INPP4B, INPPL1, INSYN2B, INTS10, INTS3, IPO11, IPO5, IQCE, IQCH, IQCK, IQGAP1, IQSEC2, IQUB, IRAG1, IRF2, ISG15, ITGA6, ITGA7, ITGAV, ITGB4, ITGB5, ITGB8, ITPKB, ITPR2, ITSN1, IZUMO4, JADE1, JADE3, JAK1, JAKMIP2, JAM2, KALRN, KANK1, KANK2, KANTR, KAT2A, KATNAL1, KBTBD11, KBTBD3, KCNB1, KCND2, KCNIP1, KCNJ16, KCNJ3, KCNMA1, KCNN2, KCNN3, KCNQ5, KCTD1, KCTD13, KCTD15, KCTD3, KCTD6, KCTD9, KDM7A, KIAA0825, KIAA0930, KIAA1549, KIAA1549L, KIAA1671, KIAA1755, KIAA1958, KIAA2013, KIF1A, KIF1B, KIF21B, KIF27, KIF6, KIF7, KIFBP, KIFC2, KITLG, KLF15, KLF9, KLHDC1, KLHL21, KLHL23, KLHL25, KLHL32, KLHL36, KNDC1, KNOP1, KREMEN1, KSR2, KYAT1, L3HYPDH, L3MBTL4, LAMA1, LAMA4, LAMA5, LAMB1, LAMB2, LAMC1, LCAT, LCNL1, LDB2, LDLR, LEKR1, LFNG, LGI1, LGR4, LHFPL6, LIAS, LIFR, LIG1, LIMCH1, LIN7A, LINS1, LIX1, LMLN, LMNTD1, LMO3, LNPEP, LONRF2, LPIN1, LPL, LRAT, LRCH2, LRCH4, LRFN4, LRGUK, LRIG1, LRIG3, LRP2BP, LRRC1, LRRC23, LRRC3B, LRRC49, LRRC8A, LRRCC1, LRRFIP2, LRRN3, LRRTM4, LSAMP, LSM6, LTBP1, LTBP3, LTBP4, LTO1, LURAP1L, LUZP2, LYPD1, LYRM2, LYVE1, LZTS3, MACF1, MADD, MAGED2, MAGI3, MAMLD1, MAN1B1, MAN1C1, MAOA, MAP1LC3B2, MAP2K6, MAP3K10, MAP3K12, MAP3K14, MAP3K5, MAP4, MAP7, MAP9, MAPDA, MAPK10, MAPK4, MARVELD3, MASP1, MAST4, MAT2A, MATN2, MBIP, MBOAT2, MCC, MCF2L2, MDN1, MED12L, MED14, MED25, MEIS2, METRN, METTL25, MFAP3L, MFGE8, MFHAS1, MGAM, MGAT4C, MGAT5B, MGST1, MID1, MIIP, MINK1, MKX, MLC1, MMD2, MME, MMP28, MN1, MOK, MORN1, MORN4, MOV10, MPDZ, MPRIP, MRAS, MRNIP, MRO, MROH8, MRTFA, MSANTD4, MSI2, MSRA, MSRB3, MST1, MT1X, MT2A, MTA1, MTERF2, MTHFD2, MTHFD2L, MTM1, MTMR1, MTMR7, MTX1, MUS81, MXI1, MYBPC1, MYEF2, MYLK, MYO10, MYO16, MYO6, MYOM1, MZF1, N4BP2L1, NAA11, NAB1, NADK2, NALCN, NAV1, NAV2, NAV3, NBEA, NBN, NBPF14, NBPF19, NBPF26, NCAM1, NCAM2, NCAN, NCKAP1, NCKAP5, NCOA1, NCS1, NDRG2, NDRG4, NDST1, NDST3, NEB, NEBL, NECTIN3, NEDD4, NEDD4L, NEIL1, NEK1, NEK11, NEO1, NES, NFATC4, NFE2L1, NFIA, NHS, NHSL1, NID1, NIPSNAP2, NKAIN3, NKAIN4, NKTR, NLRC5, NMD3, NME5, NME7, NMNAT2, NMT1, NOS1AP, NOTCH1, NPAS2, NPAS3, NPHP1, NPHP4, NPL, NPRL3, NQO2, NR2F1, NR3C2, NRBP2, NRG3, NRP2, NRXN1, NRXN3, NSMF, NT5C2, NT5DC3, NTM, NTRK2, NTRK3, NUCB2, NUDT4, NUMA1, NUMBL, NUP188, NXN, NXPH1, OAT, OBSL1, OCRL, OGFRL1, OLFM2, OPHN1, OSBPL11, OSBPL3, OSBPL6, OSBPL9, OSGIN2, OTUD7B, P2RY14, P4HTM, PAAF1, PACRG, PALLD, PAM, PAPLN, PAPPA, PAPPA2, PAPSS2, PAQR3, PARD3, PARD3B, PARP10, PARP6, PATJ, PATL2, PAX6, PBX1, PBX3, PBXIP1, PC, PCBP4, PCCA, PCDH10, PCDH11X, PCDH7, PCDH9, PCGF5, PCSK5, PCSK6, PCTP, PCYT1B, PDE1A, PDE3A, PDE4DIP, PDE7B, PDE8A, PDE8B, PDE9A, PDGFRB, PDLIM5, PDXK, PDZD2, PDZD4, PDZRN3, PEA15, PEAK1, PEBP1, PEBP4, PER2, PER3, PFKFB2, PFKFB3, PFKM, PFKP, PGCKA1, PGF, PGGHG, PHACTR1, PHC1, PHF1, PHF19, PHF21B, PHF7, PHKA1, PHKG1, PHLPP2, PHYHD1, PIDD1, PIGN, PIGQ, PIGX, PIK3C2A, PIK3C2G, PIK3CB, PITPNA, PITPNC1, PITPNM2, PJVK, PKIG, PLA2G4C, PLA2G6, PLCB1, PLCB4, PLCD1, PLCE1, PLCH1, PLD2, PLD5, PLEC, PLEKHA5, PLEKHA7, PLEKHG1, PLOD2, PLPP3, PLPP4, PLPPR2, PLRG1, PLS3, PLSCR4, PLTP, PLXNA2, PLXNA4, PLXNB1, PMM1, PMP22, PNCK, PNPLA7, PNPLA8, POFUT2, POLR3H, POMT2, PON2, POU2AF3, POU3F2, POU6F1, PPARA, PPARGC1A, PPFIA1, PPIE, PPIL6, PPM1K, PPM1L, PPP1CB, PPP1R12B, PPP1R16A, PPP1R3E, PPP1R3F, PPP1R42, PPP1R9A, PPP2CB, PPP2R2B, PPP2R5A, PPP2R5B, PPP2R5C, PPP4R4, PPP5C, PPTC7, PRDM16, PRDM5, PRELID3A, PREX2, PRICKLE2, PRIMPOL, PRKAG2, PRKCA, PRKCQ, PRKD1, PRKG1, PRKN, PRKX, PROS1, PRPF3, PRPF31, PRRX1, PRSS23, PRTFDC1, PRTG, PRXL2A, PSAT1, PTCD2, PTCH2, PTCHD1, PTDSS2, PTK7, PTOV1, PTPN13, PTPN14, PTPRF, PTPRG, PTPRM, PTPRT, PTTG1IP, PXN, PXYLP1, PYGB, PYGO1, QSOX2, QTRT1, RAB4A, RAB6B, RABGAP1, RABL2A, RABL2B, RABL6, RAD51B, RAD9A, RALGDS, RALGPS2, RALYL, RAMP1, RANBP3L, RAPGEF2, RARB, RASD1, RASGRF1, RASGRP1, RASL10A, RASL12, RASSF4, RASSF8, RAVER2, RBAK-RBAKDN, RBCK1, RBFOX2, RBM28, RBMX, REPS1, RERGL, RET, RFC5, RFLNA, RFNG, RFX2, RFX3, RFX4, RGCC, RGL1, RGL2, RGMA, RGS11, RGS12, RGS20, RGS6, RGS9, RHBDD3, RHBDL2, RHBDL3, RHOB, RHOBTB3, RHOJ, RHOU, RHPN1, RHPN2, RIC8B, RIDA, RIMKLB, RING1, RIPK2, RIPOR2, RNF180, RNF182, RNF19A, RNF213, RNF215, ROBO2, ROBO3, ROR1, RORA, RPE65, RPGR, RPH3AL, RPS6KA2, RRAS2, RSPH3, RTN1, RUFY3, RUNX1T1, RXRA, RYR1, SAFB2, SAMD11, SAMD13, SAP25, SASH1, SATB2, SAXO2, SAXO6, SCARA3, SCD, SCG3, SCGB2B2, SCN7A, SCRG1, SCRIB, SCRN1, SCUBE2, SDC2, SDC3, SEC11A, SEC14L2, SEC22C, SELENOW, SELL, SEM1, SEMA4B, SEMA5A, SEMA6A, SEMA6D, SERP2, SERPINE2, SERPINI2, SESN1, SESN3, SETBP1, SETDB2, SF1, SF3A1, SFXN5, SGCD, SGSM1, SGSM2, SH2B1, SH2B2, SH3BP2, SH3GL2, SH3PXD2B, SH3RF3, SHANK2, SHC2, SHISA6, SHISA9, SHROOM3, SIDT1, SIN3B, SIPA1L1, SIRAL2, SIRPA, SIRT3, SLC12A4, SLC13A3, SLC14A1, SLC14A2, SLC15A2, SLC16A9, SLC1A2, SLC1A3, SLC1A4, SLC20A2, SLC24A4, SLC25A1, SLC25A18, SLC25A25, SLC25A28, SLC25A33, SLC25A43, SLC25A48, SLC25A53, SLC26A11, SLC27A1, SLC29A2, SLC30A10, SLC35E4, SLC35G2, SLC38A1, SLC39A11, SLC39A14, SLC3A2, SLC41A1, SLC44A2, SLC4A4, SLC66A2, SLC6A1, SLC6A8, SLC6A9, SLC7A1, SLC7A11, SLC7A2, SLC9A8, SLC9B1, SLCO1C1, SLCO3A1, SLITRK2, SLITRK5, SMAD1, SMAD9, SMARCA1, SMARCA2, SMARCD2, SMARCD3, SMG6, SMIM12, SMO, SMOX, SNED1, SNORC, SNRNP70, SNRPN, SNTA1, SNTB1, SNX19, SNX21, SNX31, SNX7, SORBS1, SORCS1, SORD, SORL1, SOX5, SOX9, SPAG1, SPARC, SPARCL1, SPART, SPATA17, SPATS2L, SPEG, SPESP1, SPICE1, SPIRE1, SPOCK2, SPON1, SPOUT1, SPPL2B, SPTBN1, SPTBN4, SRBD1, SREBF1, SRGAP3, SRPX, SRPX2, SRSF5, SSBP2, SSBP4, SSPN, SSTR2, ST3GAL6, ST6GAL2, ST7, ST8SIA1, STAB2, STARD13, STIM1, STK17B, STK3, STK33, STK36, STK38L, STOM, STON1-GTF2A1L, STON2, STOX1, STRIP2, STUM, STX17, STX18, STYXL1, SUGCT, SULF1, SULF2, SV2B, SWT1, SYBU, SYCP2, SYCP3, SYNGAP1, SYNM, SYNPO2, SYNPR, SYT14, SYTL4, TAB1, TAF1C, TAF3, TAF8, TAFA1, TAFA5, TAGLN, TANC1, TBC1D1, TBC1D10A, TBC1D17, TBC1D2B, TBX2, TCERG1L, TCF7L2, TCTN1, TCTN2, TDRD3, TDRP, TEAD1, TECPR2, TEF, TENM1, TENM2, TENM4, TENT5A, TESK2, TET1, TEX9, TF, TFAP2E, TGFBR3, THBS3, THBS4, THRB, THSD4, THUMPD2, TIAM1, TIMP3, TIMP4, TIPARP, TJP1, TK2, TLCD3B, TLCD5, TLE1, TLE4, TLN2, TMC1, TMC6, TMCC3, TMED8, TMEM100, TMEM108, TMEM120A, TMEM132A, TMEM132C, TMEM145, TMEM164, TMEM178A, TMEM178B, TMEM232, TMEM245, TMEM38A, TMEM59L, TMEM65, TMEM67, TMOD1, TMTC1, TMTC2, TNC, TNFRSF19, TNFRSF21, TNIK, TNIP2, TNRC6A, TNXB, TOB2, TOGARAM2, TOM1L2, TP53BP1, TP53BP2, TPCN1, TPM1, TPST2, TRAK1, TRAPPC12, TRIM47, TRIM66, TRIM9, TRMT9B, TRPM3, TRPS1, TSC2, TSC22D4, TSEN15, TSEN54, TSHZ2, TSLIG1, TSNARE1, TSPAN6, TSPOAP1, TSPYL2, TTC21A, TTC23, TTC28, TTC8, TTLL4, TTLL5, TTLL9, TTN, TTPA, TTYH1, TTYH2, TUB, TUBD1, TULP3, TXNDC11, TXNL4B, TXNRD3, UAP1L1, UBA2, UBA7, UBE2J1, UBR4, UBTD1, UNC13B, UNC13D, UNC5D, UPP2, UQCRC2, URB1, USH1C, USP2, USP40, USP54, UTP23, UTRN, VANGL2, VAT1L, VCL, VEPH1, VGLL4, VPS13D, VSIG10, VWA3A, VWA3B, VWC2, VWCE, VXN, WARS2, WASF3, WASHC3, WBP2, WDFY2, WDR11, WDR13, WDR17, WDR19, WDR31, WDR35, WDR41, WDR45, WDR49, WDR6, WDR73, WDR90, WHR1, WIPF2, WLS, WNK2, WNT3, WSB2, WWC1, WWC3, WWOX, WWTR1, XPNPEP3, YAP1, ZBED3, ZBED5, ZBTB1, ZBTB25, ZBTB37, ZBTB4, ZBTB7C, ZC3H12C, ZFAND5, ZFHX4, ZFP36L1, ZFYVE21, ZHX3, ZIC1, ZMAT1, ZNF155, ZNF226, ZNF234, ZNF248, ZNF273, ZNF275, ZNF280D, ZNF318, ZNF365, ZNF438, ZNF444, ZNF471, ZNF483, ZNF487, ZNF518A, ZNF521, ZNF555, ZNF592, ZNF609, ZNF621, ZNF641, ZNF717, ZNF774, ZNF783, ZNF83, ZNRF3, ZSCAN5A, ZSWIM8
Column: mmc3.xlsx-markers_in_paired_data-Table_S2F_-_Significant_gene_markers_for_each_of_the_populations_in_paired_astrocytomas

Paper: PMC10694621 (part 2 of 8)
